Paper: PMC8671885 (part 2 of 2)
Source: Rummagene, which extracts columns of genes from supplementary tables. Genes are given as human symbols even where the study used another organism, and not in the table's order.

Column: DataSheet_1.xlsx-Table_S5-Human_dataset_GSE178563
Genes (1075): PTGER2, CHIC2, PSME3, MX1, KPNA7, STOX2, EPOR, IL17RB, AMMECR1, AMN, TES, COL6A3, TPCN1, DMXL1, MTMR14, SDS, PER2, CA3, TPT1, C4A, TIPE2, CASP8AP2, IL17A, VAPB, SCNN1A, SAT1, MFAP3, RHCG, AK3, ACLY, AVPR2, SLC5A9, PTPN9, MAP2K1, TBC1D10A, UPK2, TCTN2, NOC3L, PMM1, CLDN18, SLAMF1, DRG1, PHF20L1, CALM1, KDM5C, GHR, ACRV1, SYNGR1, AGER, LINGO1, CALY, HPSE, GHSR, WDR11, RIMKLB, CD36, PRMT5, RAD54B, BACE1, GIPC2, NOSIP, ADCY4, PDHA1, KIF4A, HTR3A, PDCD7, MEDAG, GBA3, FEM1B, LAMC2, LCK, SLC22A16, ADORA1, HSD17B8, TRPM3, VAMP7, HPS4, CTSC, TDO2, CREB1, BRWD3, PTPN21, CLIC5, TOP2B, PRPF40A, SLC38A4, FILIP1L, GCSAM, SNED1, PABPC1, SHISA5, ACP5, AP1B1, EPCAM, UROC1, IVD, SLC22A17, SLC26A5, NKAIN3, CTSD, OSTC, VTN, ARID5B, AR, TCF21, CARM1, HAND2, GP2, RCCD1, TIE1, HABP2, ARID4B, BMPR1A, ABCC2, ACAT2, ORMDL1, UCP3, PHLDB2, KCNMB1, HVCN1, AASS, AHI1, GLRA2, C6orf62, UGCG, CA6, STK25, GABRQ, ZFP30, SOAT1, AQP10, OPRL1, CCL3, GNPAT, TFPI, ALX3, TRAFD1, ADRA2B, FDPS, LAMP1, ASAP2, CLGN, GCDH, EXTL1, IL7R, GC, HEXB, DZIP3, SLAMF7, BCL10, SST, CAMK4, KCNQ1, GCKR, PFKFB1, CYP17A1, CPED1, TATDN3, ZC3H15, CES1, SLC30A7, ESRP1, AGPAT5, MYOF, MYADM, USP47, IQGAP1, MYOT, SNX31, MRPL9, SLC46A2, BHLHE41, CPB1, ZBTB22, ADAMTS2, LY96, GRM4, PDCD1LG2, RTN4, PIK3R4, RGP1, NQO1, SERPINB8, CPNE5, NPY2R, SLC5A5, KCNA4, PLK2, ATF7IP, MKLN1, CCDC160, ANXA13, ICMT, HNRNPH3, JPH4, GOLGA4, SSUH2, LMBRD2, HYAL2, ZDHHC13, OLR1, PCGF6, WDR64, KRT3, CUTA, TTF2, CHEK1, MTUS1, MRPL24, MYO5A, EBF3, SSTR5, CHL1, TEC, NUP133, FBXL22, P2RY4, ARMC9, TTC21A, EIF3E, SLPI, LRRC28, CHRNB2, SMYD2, COL14A1, IL12RB1, FBN2, PSD, SEC61A2, KAT2A, MLC1, AAAS, DDHD1, APCDD1L, SLAMF6, PLP1, GBA1, THRB, HEMGN, NMU, C2CD3, PRDX3, CDC25C, CXCR6, SLC7A8, TBCD, MAP7D1, TMEM217, CSPP1, ARGLU1, MYC, ARHGAP30, OSM, CHD1, TRMT1L, HAND1, ADAMTS1, ARNT, ATP2B1, PRKAB2, HSPB8, TEAD4, TSHZ1, ADRB1, COL6A2, ECHDC1, POLR1C, STXBP5, MEF2D, SIK2, NCOA1, NDUFS5, ACKR1, PACRGL, MUC13, COLEC12, PTGS2, GIMAP8, CCDC50, ATIC, SLC7A9, CLEC1B, DNAJC2, BATF3, INPP5A, CC2D1B, SARDH, HEPHL1, TRIM37, SLC31A1, PRSS55, TMEM248, PLEKHH1, SKIC8, ACR, PTPN7, CDC42BPA, CUX2, SCAMP5, SEMA6D, TPRKB, KRT4, OSBP2, VWF, PNMT, STAP1, SRP19, KCNJ9, PROX2, CHGB, NAV1, CCDC136, ERP29, CDKN3, RBM38, IL1RAPL2, SLIT1, MOSPD2, FABP5, TMEM89, SNRPC, GABRR2, BMPR2, KIAA1549L, CENPF, SELENOT, ZNF250, BCR, SEMA4D, CHM, PAX2, CITED1, NSDHL, SOX30, CCSER2, IL20, SORBS2, SYT13, PDE6C, STAR, HSD17B1, NODAL, SFTPB, PTCRA, DOCK10, MRPS31, CTCFL, GPSM3, ZNF512, DUOX2, KCNRG, UVRAG, KRT8, HK1, NKX1-2, TRIM42, AFP, TAP1, OTUD7B, SMG9, CD4, THSD4, F9, FLT1, CMKLR1, VPS39, CIDEC, TBX3, NNMT, KCNJ3, CPSF3, NDUFB8, FYN, NXT1, HYAL3, TCEANC2, SCFD1, PTPRJ, LRP6, TGFB3, USP46, GAB3, VPS13C, CGA, PIK3R5, SEMA6C, HPN, NRM, NCAPD2, ZNF789, FOXQ1, BCAT2, NAGS, NKX2-1, PLAG1, FBXO9, PI4KA, GHITM, PRR15, IGFBPL1, SRSF11, CFL2, SIK3, NUDCD1, CEP152, SYT10, GABRP, ITGB3, P2RY10, SEL1L2, GPR4, CACNA2D2, ITIH4, HCRTR2, SLC17A4, SLC60A1, SNCA, BTD, ATP2B4, ZNF575, CCL3L3, TCF7L2, NCOA4, AGTR2, TPM4, POSTN, TRIM40, ABCA4, SOX13, PDE4B, SLC2A11, DNM3, AP2A2, TSPAN2, NEFL, OPRM1, SMURF1, FCRLB, GPX6, UBL5, PACSIN2, PDX1, LAMC3, IFNG, TMOD2, SAAL1, DYNLL1, RERG, ACAA1, MED1, AHSG, FHL1, TMEM144, NFKB2, PDCD10, FSIP1, PDE9A, CD3E, MTMR10, RBP4, SHISA2, NXN, OR6K3, BZW1, SLITRK1, SLC38A3, MPC2, NDUFB6, GPT2, ENPEP, SPMIP8, LCAT, BMPR1B, PTPN23, KLHL31, ST3GAL4, MFSD6, ANO9, ADARB2, MPHOSPH9, PGLYRP1, RAB11FIP5, TMED10, HIPK3, ZIC3, BPIFA1, FUOM, PLGLB1, TEK, SSTR1, OSR2, HOXD12, STARD3, ADCK5, SLC7A13, HKDC1, POLL, RRM2B, ROR1, ANAPC16, FFAR2, DNM1, GPR39, OPALIN, TFAP2D, RAB11FIP2, MAP3K9, DTX2, CDK6, PTGFRN, PAFAH2, MAL2, RFX7, LDHA, NLGN3, POMZP3, FETUB, HECW1, ATRIP, SMPD2, HCN3, RRAD, CD3G, COL1A1, THAP5, BIN3, ZKSCAN4, C3, ARR3, INPP5J, GATA5, MPHOSPH10, SBF2, P4HA1, TRIM26, HLX, LHFPL4, KCNA1, DOK5, NLRC5, MSTN, TNP2, SEC31B, RMP64, CC2D2A, TMPRSS15, MTOR, ADCY10, SLITRK4, ZDHHC22, PITPNM2, C1QA, RDH12, CLK3, CDK16, ADPGK, VCL, CCNJL, TSPAN1, IFIT5, PPP2CA, LY9, TFAP2B, TAGAP, ACAA2, SGTB, MTX2, SNAP91, OAS2, POU2F1, NFAT5, CES3, RUNX2, IQGAP2, ID4, PGBD1, OIT3, MS4A12, KLF10, NELFE, DAB1, STK38L, SBNO1, GPR68, DUOXA2, P4HA3, CLCN6, PAX9, NHERF4, CSF3, RPS20, REST, C4B, ATP2A3, TCF3, PRKCA, PCIF1, MUS81, KNDC1, CLPS, PPP4R3A, UBA3, DPP8, IRS1, IL13, ATF6, FITM2, PROP1, SLC2A6, BCCIP, ZC2HC1C, RNFT2, ZNF638, F13A1, GP9, SLC22A2, SLC1A1, CD40LG, QSER1, BAZ1A, ATG13, MAPK8, PKMYT1, TRIM50, FGF17, AQP2, SH2D5, CD86, EEA1, MCL1, TMEM168, ZP3, CCL18, RNF222, ABHD4, OAZ2, UPB1, RELA, BCAS1, ACRBP, HMGCLL1, WRNIP1, TG, FKBP5, CTTNBP2NL, HCFC2, PDE2A, ICAM3, MED6, GALP, GJA5, SLC22A1, TMEM67, NPPC, ANXA1, MID2, ZFP36L1, U2AF2, RND3, ARG2, SULF1, FBXL3, ARHGAP31, PLA2G3, GHRHR, MCM3AP, WDR47, PITPNB, CCDC60, VTCN1, TPST2, SEC23B, HTR4, TTI1, CHST9, ALG8, CKM, HSBP1, CRELD1, RSBN1, RGL2, NOXRED1, FAM131C, DNAJC5B, CYP1B1, SPI1, DEK, CDKN1A, MAGI3, ANKRD13C, SUN1, MRPL40, OPRD1, HMGB2, MAPKAPK5, NGB, RPL5, RNF19A, DMTN, GTF2A1, GFM1, DUOXA1, SMAD3, SRM, B3GALT1, NCKAP5L, CFD, SOCS1, ITGAV, BPIFB3, NUP62, IFT54, SYN3, COXFA4, KLF3, ITIH2, NAA25, A2M, ANXA7, KCNH2, TAF4B, CTSS, PKD2L1, NDUFS6, PTGS1, PLG, LEP, MTMR9, GP1BA, BIRC2, RPP40, MKRN3, CSN3, MPZL3, NFX1, NTRK3, AOC1, CILP, INHA, CALB1, PBDC1, ITLN2, ATCAY, A1CF, CCR7, SLC25A3, BDNF, DPYSL2, ULK4, RNF125, OSBPL7, CBLN2, CDHR1, CCNF, ITIH1, RWDD2A, DIO3, CSF3R, SHF, CBFA2T2, TFF2, CRYBB1, WDR19, CEP295, PBX2, CNOT1, MYL1, THBS1, VARS2, NPTN, TGFB1, FUNDC2, EFNB3, CDCA7, ATP6V0A4, SERPINA12, SF3B1, GPI, GCK, HAUS8, CXCL11, KLRG1, LPP, PLGLB2, KCND2, LHX2, IL13RA2, ZNF185, LDLRAP1, GALNT7, EFNA5, PSMA4, LIPC, BCL2A1, DPH5, PKN3, RAB3GAP1, ALB, B3GLCT, PEG3, RIDA, PISD, CPEB1, SMAD4, ACE2, PAEP, SLC16A1, SH2B3, SMCO3, KLF1, LBP, DNMT3B, GDF5, ARNT2, CYP11A1, GLT6D1, KCNA3, RPS12, CHRDL1, GPR180, APOA1, DR1, FAIM2, ZNF268, SATB1, INA, KHNYN, MOCS2, HCRT, S100A8, BRD10, ADRA2C, PPP2R2A, PWWP2B, BTG3, KCNK16, PRR14L, SLC37A1, KCNA2, RORC, ARPC5L, ARG1, CTSZ, EXOSC8, ZFHX4, ABCA3, SMPX, IGSF1, CD96, MYB, ABCG2, CSRNP3, F7, NEDD9, NCOA7, SLC35F5, GPM6B, ARL6IP5, SETD5, RAB1A, COQ9, MMP9, FRMD8, IVNS1ABP, SQLE, NFATC4, TBX19, AP1S2, NRSN1, NCF2, IL19, SLC34A2, RACK1, P2RY2, CEP120, ACP6, CDC42SE1, GLTPD2, CHCHD1, DIO1, RASL11B, PPIL2, PTBP2, TP53BP2, KAZN, PRTG, GPR15, MTCH1, ZNF184, MEGF11, ANAPC15, DOCK9, CYP24A1, TNNC2, ARRDC2, GAST, MMP12, KIF5C, ITM2B, TRIM69, PFDN6, BDP1, C1orf174, ITGA11, ZNF629, MITD1, GFRA1, EGR2, LRRC23, LEPROT, ZSCAN16, CCNA1, GRHL2, ZNF25, KLF4, CDH1, LAD1, SLC3A1, CLCC1, FADS1, G2E3, PRKD2, SMU1, SLC71A1, AGTPBP1, UTP6, ENTPD1, PPP1R9B, NSUN7, CCL17, DCT, EIF4A2, NPY, HUWE1, ESRRB, ALG11, BARHL1, CIZ1, NMUR1, HSP90AA1, PIWIL1, SYDE2, PDLIM1, CLDN2, SELENOP, TPD52, RUFY4, ERMAP, CNTD1, CARMIL1, KBTBD7, PGRMC1, AP5Z1, SMIM19, SNX21, C1orf56, STARD10, BTRC, ZNF831, SPTB, NR5A1, ASXL1, FAM131B, ICOS, CCPG1, HSP90B1, RBMX, LIPH, PEX1, NPPA, SFXN4, SIX6, SRPX, NAMPT, BHMT, ZNF317, PARP4, GRAP2, TRIP11, HAS3, DTWD1, TMEM8B, FBP1, PNLIPRP1, EHF, CLDN6, LGALS3, TTBK1, ANK1, HOXA3, LRRK2, PIGU, UGGT2, DDX55, SNX12, ESR1, TMEM116, PTGER3, NRAP, LRIF1, SIT1, CKMT2, COPA, WNT10B, LRRIQ3, TDP1, BORA, SCD, MEOX2, STEAP4, DAD1, ZNF821, VDR, HNF1A, CHIT1, SOSTDC1, AGRP, NRSN2, RAI2, GPR33, AQP3, DENND3, HBEGF, IGFBP7, SLC30A8, DLD, ODF2, ZIC4, STOML1, TMEM33, SMOC1, COL17A1, KDM5A, S100A12, FBLIM1, GJD2, ATP1A4, SCG5, WDFY4, M6PR, TM4SF20, NTF3, MAP4, DENND1A, HAMP, BIRC6, PSMB4, SCNN1G, CCDC167, PFDN4, RASL12, GUCA2B, RYK, SARAF, MYOCD, ELOVL1, SLC16A12, TDRD10, LMNB2, MND1, MTHFR, CNTN4, SLC29A1, UBTD2, AHCY, PDZK1, PDCL, ATG14, IHH, ROR2, MMP11, FUCA2, RXRB, AK5, ADRA2A

Column: DataSheet_1.xlsx-Table_S5-Unnamed_5
Genes (1080): MTMR9, EIF4A2, NAMPT, VTCN1, MND1, SLC2A11, RRM2B, OIT3, DLD, VAMP7, LHX2, AGRP, UPB1, ULK4, MUC13, BZW1, SLC35F5, KLF3, HOXA3, CILP, HCN3, SBF2, IVD, SNCA, GPR68, TSPAN2, CCNJL, POLL, GLTPD2, GABRQ, CIZ1, PLAG1, ERP29, CXCL11, KLRG1, REST, LDHA, MTX2, ALX3, NDUFS5, UROC1, KIF4A, NLGN3, ADCY10, ZIC4, ENTPD1, LEP, DRG1, ITM2B, EEA1, BTRC, USP47, SMG9, HOXD12, CHIT1, TAF4B, SMYD2, DOK5, SSTR5, SBNO1, SQLE, RPS12, SLC3A1, HPSE, BMPR1A, POSTN, STXBP5, COLEC12, IFIT5, GABRR2, LMBRD2, HAUS8, MKRN3, GPM6B, ATCAY, CCDC136, LCK, NFATC4, AGPAT5, AK3, RAB11FIP2, NOC3L, CA6, NOXRED1, MS4A12, ZNF25, MAP7D1, PRDX3, UGCG, MAL2, ARNT2, MTOR, PTGS2, RPL5, NR5A1, CDKN1A, PKD2L1, PACRGL, NCOA4, TIE1, GJD2, IGFBPL1, ZFP36L1, PIK3R5, TMEM116, HAS3, CCNA1, ZNF789, PPP1R9B, NMUR1, ACKR1, TTF2, MUS81, OPRD1, CHM, PIK3R4, SPTB, CKMT2, PTPN21, C1orf174, STARD10, TAP1, CALB1, ODF2, MPC2, AP1S2, TPM4, CEP120, HEXB, PDLIM1, SELENOT, MPZL3, NAGS, CCDC167, FBN2, SLC2A6, ALG8, HYAL3, EPCAM, GP1BA, ADAMTS2, GCSAM, SEC61A2, PFDN4, ZNF317, UVRAG, ZNF512, FBXO9, PTPN9, CFL2, DMTN, VDR, TDO2, CNTD1, DOCK10, KCNH2, LAMC2, AQP2, NKX1-2, SOAT1, PTGER2, SOCS1, PABPC1, HK1, GHITM, RASL12, SARDH, SYT13, CYP17A1, PBX2, TNP2, DUOX2, ACR, NSDHL, PRKD2, PBDC1, NEDD9, OTUD7B, FAM131C, BIRC2, TMEM248, PTGS1, NXT1, MYADM, GP2, FUCA2, VTN, CYP24A1, KDM5C, PTBP2, ADORA1, C6orf62, NFAT5, GFRA1, TCF21, ACAT2, TTBK1, MYC, FETUB, SLC16A12, TRIM69, TPT1, MFAP3, TPRKB, CD36, GPSM3, CTSZ, ZFHX4, PHLDB2, FFAR2, BMPR2, ELOVL1, LRRC23, QSER1, ACAA1, AOC1, ZDHHC22, DOCK9, HMGCLL1, SNED1, TES, TTI1, KCNA1, MPHOSPH9, SNX21, TRIP11, NPY, KDM5A, GHRHR, RPS20, CCNF, COL17A1, RASL11B, COXFA4, APOA1, CLGN, TRIM50, RRAD, GIPC2, C4B, C1orf56, ADARB2, SIK2, SLC30A7, CD3E, AHI1, CPEB1, ANAPC16, NUP133, HSP90AA1, MOSPD2, NSUN7, SLC34A2, MTMR14, WRNIP1, HSD17B8, SFXN4, THAP5, LIPH, CDC42BPA, BORA, CRELD1, NTRK3, A1CF, IL13RA2, CD96, SMU1, SIX6, ABCA3, FRMD8, NDUFS6, CDHR1, DZIP3, MAP2K1, HSBP1, BPIFB3, LPP, VPS39, OPRL1, CDH1, CEP295, GABRP, CUX2, CBFA2T2, HBEGF, RORC, PCGF6, HIPK3, M6PR, AHCY, P2RY2, CHL1, CPSF3, ERMAP, RELA, LRRC28, RGL2, CDK6, WNT10B, SNRPC, CFD, PTGFRN, ZSCAN16, GHSR, GCKR, MEDAG, STARD3, NELFE, PLEKHH1, MTCH1, KCNK16, DTX2, CLCC1, NPEPL1, GAST, ALG11, ORMDL1, CITED1, COL6A2, SLPI, TAGAP, KCNQ1, BCL10, CC2D2A, NQO1, SYNGR1, THBS1, DUOXA2, PWWP2B, CLK3, ADCY4, NODAL, SLITRK1, CARMIL1, ITIH4, RAD54B, DIO3, DDHD1, CALM1, OAZ2, BTG3, ACRV1, RTN4, GRAP2, CHGB, DENND3, SGTB, CHEK1, BARHL1, FBP1, PDHA1, TFF2, HOMEZ, TP53BP2, GCDH, TRIM37, PRSS55, C4A, ARNT, BCCIP, BDNF, PTCRA, ADRA2C, ATP2B4, TFAP2B, TCF7L2, PER2, ADPGK, P2RY4, SMPX, EGR2, TMPRSS15, ARGLU1, FBXL22, VARS2, ROR2, CLIC5, TMEM33, PEX1, ATF6, CDCA7, PRKCA, EBF3, FDPS, INPP5J, PROP1, VCL, ITGA11, IHH, TBX19, MCL1, IL1RAPL2, MMP9, UCP3, OPALIN, FOXQ1, ANXA1, GTF2A1, ARG2, ZBTB22, TMED10, TCEANC2, SMURF1, NAV1, SRP19, NGB, DAD1, FUNDC2, PDE4B, IL12RB1, GPR39, DR1, SH2D5, SLC26A5, TEAD4, ZP3, TTC21A, CHST9, SNX12, PITPNB, CTSC, TRMT1L, CPNE5, RNFT2, C2CD3, TBCD, GALNT7, GFM1, CLDN6, PSMB4, NXN, LCAT, BHLHE41, LBP, OLR1, TFAP2D, ZNF629, JPH4, HEPHL1, RNF222, P4HA1, UGGT2, F9, MKLN1, HTR4, SLC29A1, AHSG, MITD1, DPYSL2, CLEC1B, CYP1B1, KRT8, THRB, ACRBP, MTUS1, PROX2, SST, HTR3A, PRPF40A, CCR7, U2AF2, AVPR2, ARG1, LIPC, CNTN4, GPR33, SPMIP8, IL17A, GBA1, CCDC60, BRWD3, ECHDC1, UBA3, NEFL, CPED1, SHISA5, FSIP1, KNDC1, CMKLR1, RBM38, COQ9, IFNG, SLC22A16, SEMA4D, PIWIL1, TDP1, OSBPL7, BMPR1B, RND3, ITLN2, DNAJC2, F7, NRSN2, HAND1, PLG, NKX2-1, G2E3, SDS, MSTN, DPH5, STK38L, RPP40, IL20, PDCD10, LRIF1, ITGB3, GC, RNF125, UTP6, COL1A1, CTCFL, ADRA2B, HLX, UPK2, ZNF184, S100A12, NFX1, CGA, MYO5A, PAX9, AGTR2, TOP2B, MED1, HCRTR2, TGFB3, KCND2, KRT3, LRP6, HAMP, ACP6, HNF1A, PPP4R3A, F13A1, LINGO1, PPP2CA, DDX55, SRSF11, MID2, MLC1, NDUFB8, OSR2, CLCN6, AAAS, A2M, SKIC8, RAB11FIP5, VPS13C, RBP4, GLRA2, SOX30, ATG13, PARP4, BDP1, SLC25A3, ZNF575, TMOD2, NMU, ATIC, RYK, TG, SLAMF6, USP46, LEPROT, DTWD1, RIDA, SELENOP, MX1, DIO1, CSF3, ATRIP, COL14A1, SLC30A8, SUN1, KIF5C, CIDEC, CYP11A1, TCF3, SLAMF7, INA, KCNA4, HKDC1, WDR47, WDR64, AP2A2, SPI1, B3GLCT, IQGAP2, ZNF638, TMEM217, SLC1A1, PDE9A, INHA, NCOA7, NPPA, GJA5, EXOSC8, ANXA13, ITGAV, FUOM, TEC, RUNX2, CTSS, CUTA, MEGF11, ACLY, CD86, CCDC50, NFKB2, SAT1, TSHZ1, ITIH2, LGALS3, ABCC2, RGP1, TEK, PGBD1, SOD2, KAZN, ATP2B1, ACE2, HSD17B1, MAPKAPK5, TCTN2, LDLRAP1, ATP6V0A4, DUOXA1, SARAF, ZIC3, SOX13, KIAA1549L, OAS2, POLR1C, SLC22A2, PKN3, SLIT1, AP1B1, KPNA7, PKMYT1, HECW1, DAB1, PACSIN2, SMOC1, ACAA2, ALB, CCL18, GPR15, CDC42SE1, IVNS1ABP, ANO9, MYL1, TMEM89, CD3G, ZKSCAN4, CDC25C, DPP8, ITIH1, ZNF831, GPX6, TFPI, OPRM1, SMCO3, GNPAT, TIPE2, SYDE2, RCCD1, ROR1, ARMC9, PHF20L1, LY96, PLA2G3, NDUFB6, NPTN, MED6, SHISA2, SLC7A13, PPP2R2A, CCL3, VAPB, GDF5, SLC22A1, IL17RB, AP5Z1, GHR, GLT6D1, PEG3, BRD10, CLDN2, MYB, NHERF4, CCDC160, WDFY4, ADAMTS1, LAMC3, SCD, HYAL2, TRPM3, CPB1, MRPL9, NPY2R, SFTPB, SMAD3, TNNC2, SMIM19, NPPC, ARRDC2, NTF3, PISD, HSPB8, SORBS2, BCAT2, SLC31A1, CKM, PDE2A, PGRMC1, LHFPL4, SLC7A9, PLK2, NNMT, IQGAP1, SCNN1G, ARID5B, FEM1B, INPP5A, SHF, ABCG2, CTTNBP2NL, TATDN3, PTPN7, KLHL31, SLC37A1, NRSN1, DNMT3B, BPIFA1, CREB1, ICMT, ZNF821, BHMT, CASP8AP2, C3, SEMA6D, ZC3H15, SLC71A1, MYOT, ATF7IP, ICOS, PRR14L, CSPP1, FYN, SERPINB8, UBL5, KAT2A, P2RY10, CXCR6, SIT1, RDH12, RAI2, ANAPC15, SNAP91, BAZ1A, KRT4, AR, SLAMF1, MMP12, MT-CYB, DYNLL1, CALY, EXTL1, CRYBB1, DENND1A, STOX2, LRRK2, CBLN2, TPST2, SYT10, DCT, C1QA, COL6A3, NAA25, HCFC2, SSUH2, GPR180, CD4, GIMAP8, CSN3, CHIC2, MCM3AP, STOML1, STEAP4, SLC17A4, DNM3, SYN3, AFP, CDKN3, TMEM67, GOLGA4, KBTBD7, ADRA2A, POU2F1, RNF19A, GRM4, FKBP5, KCNJ3, BACE1, NCOA1, CENPF, LRRIQ3, EHF, NCF2, PPIL2, CTSD, MTHFR, ENPEP, NCAPD2, RUFY4, GPI, AGTPBP1, CARM1, STAR, ARL6IP5, PDX1, GAB3, GALP, CLDN18, SLC22A17, NOSIP, TRIM42, FAIM2, FCRLB, RMP64, PNLIPRP1, ANKRD13C, SLC38A4, TDRD10, PRKAB2, ESRP1, CHRNB2, SF3B1, PMM1, PAX2, ABHD4, GATA5, CCL3L3, DNAJC5B, CSRNP3, HPS4, HVCN1, MOCS2, HCRT, RAB1A, LY9, PLGLB2, ARHGAP30, FILIP1L, KCNMB1, EIF3E, PLP1, NRAP, GRHL2, OR6K3, ESRRB, RERG, SLC16A1, PSD, LAD1, ST3GAL4, ACP5, DMXL1, ZC2HC1C, RACK1, PDCL, WDR11, MEF2D, CCPG1, RBMX, RHCG, ARID4B, PDZK1, PSMA4, MYOCD, POMZP3, ESR1, RFX7, EFNB3, SMAD4, PI4KA, IL19, ARR3, SRPX, AQP3, AMN, FLT1, FAM131B, BCL2A1, TMEM168, CNOT1, TRIM26, KCNJ9, AGER, MAP4, ARHGAP31, ATP1A4, RWDD2A, CA3, TMEM8B, PDE6C, PLGLB1, SNX31, BIRC6, HUWE1, PRMT5, ZDHHC13, MYOF, IL13, SETD5, WDR19, MRPS31, ICAM3, LAMP1, DNM1, SEL1L2, CCSER2, BCAS1, B3GALT1, IFT54, SCFD1, HEMGN, CHD1, FITM2, FABP5, MPHOSPH10, ATG14, PITPNM2, OSTC, TBC1D10A, MMP11, KHNYN, SEC23B, RIMKLB, FHL1, CCL3L1, KCNA2, OSM, HMGB2, HSP90B1, PGLYRP1, IL7R, KCNA3, MAP3K9, CHCHD1, NLRC5, EFNA5, SCNN1A, PAFAH2, S100A8, SIK3, TM4SF20, KCNRG, MAGI3, NRM, KLF1, SLC46A2, NKAIN3, RXRB, CCL17, GPT2, BCR, BATF3, DEK, SLC5A5, HPN, CAMK4, RSBN1, PCIF1, SLC38A3, HAND2, RAB3GAP1, CD40LG, TRAFD1, TPCN1, SLC7A8, PFKFB1, MEOX2, AK5, PIGU, ZNF185, ASXL1, AMMECR1, PFDN6, PNMT, OSBP2, MRPL24, ARPC5L, TRIM40, CES1, SAAL1, GBA3, MRPL40, PTPRJ, PTGER3, TBX3, CDK16, CEP152, FGF17, PSME3, IGSF1, PAEP, VWF, TMEM144, STK25, NUP62, ZNF250, CLPS, IGFBP7, KLF10, ID4, ANXA7, CES3, STAP1, HABP2, CHRDL1, CSF3R, FADS1, ATP2A3, AASS, UBTD2, ASAP2, NCKAP5L, SOSTDC1, BTD, APCDD1L, P4HA3, SLC5A9, SEC31B, COPA, TSPAN1, GP9, THSD4, GCK, MTMR10, MFSD6, CACNA2D2, GUCA2B, FBLIM1, SMPD2, ABCA4, TPD52, FBXL3, PRTG, ADRB1, BIN3, NUDCD1, ADCK5, SATB1, MAPK8, SULF1, TGFB1, IRS1, PDCD1LG2, PRR15, EPOR, PTPN23, SEMA6C, GPR4, SLC60A1, ZFP30, ZNF268, AQP10, ANK1, KLF4, SRM, CC2D1B, LMNB2, SCG5, SERPINA12, SH2B3, SLITRK4, SCAMP5, HNRNPH3, SSTR1, PDCD7

Column: fimmu-12-778840.nxml--Unnamed_0
Caption: Norwegian scabies samples (33). The top 20 up- and downregulated genes are listed in **Table 1**  Top 20 upregulated and downregulated genes in mite-infested human skin biopsies (n=5) with respect to control samples (n = 3)ENSG00000171711IL19SERPINB4KRT9EGR4MMP10CSF3KRT6CS100A7ASPINK9CXCL8CDK5R2SPRR3HRNRBCAR1P1LCE3AABCD1P2SPRR2AMROH5ENSG00000211640IGHV3-30IGLV4-69FAM106ALINC02030LINC01950IGHEP1UGT2B28SPINK8HSD3BP1TP53TG3DTRBV13FUT9SCGB1D2AADACL3DSPPPM20D1
Genes (24): SERPINB4, DSPP, SPRR2A, MMP10, FUT9, SPINK9, CDK5R2, IL19, PM20D1, S100A7A, LCE3A, AADACL3, TP53TG3D, UGT2B28, KRT9, SPINK8, CSF3, SCGB1D2, SPRR3, MROH5, EGR4, HRNR, KRT6C, CXCL8

Column: fimmu-12-778840.nxml--Ensembl_Gene_ID
Genes (26): SPRR2A, CDK5R2, AADACL3, DEFB4A, CXCL8, UGT2B28, KRT6C, HRNR, DSPP, LCE3A, SPRR3, KRT9, FUT9, PM20D1, CSF3, SERPINB4, TP53TG3D, MROH5, SPINK9, ITIH1, EGR4, SPINK8, MMP10, S100A7A, IL19, SCGB1D2
